Paper: PMC3303194
Source: Rummagene, which extracts columns of genes from supplementary tables. Genes are given as human symbols even where the study used another organism, and not in the table's order.

Column: v1.xml-Table_2-Gene
Genes (8): CSMD1 STT3A TCF4 NT5C2 CNNM2 MMP16 CCDC68 TRIM26
